Paper: PMC11358483
Source: Rummagene, which extracts columns of genes from supplementary tables. Genes are given as human symbols even where the study used another organism, and not in the table's order.

Column: 41698_2024_673_MOESM2_ESM.xlsx-Sheet1-Supplementary_Table_1_Driver_genes_screened_in_this_study_and_evidence_supporting_their_driver_roles
Genes (181): ABCC12, ACVR1B, AJUBA, AKT1, ALK, AMER1, AMOT, ANK3, APC, ARHGAP35, ARID1A, ARID2, ARID5B, ASXL1, ASXL2, ATG14, ATM, AXIN2, B2M, BAP1, BCLAF1, BCOR, BIRC6, BRAF, BRCA1, BRD1, CASP8, CBFB, CCDC120, CCND1, CDC27, CDH1, CDK12, CDKN1A, CDKN1B, CDKN2A, CDKN2B, CEBPA, CFAP251, CHD4, CHD8, CREBBP, CRELD2, CSDE1, CTCF, CTNNB1, CUX1, DDX3X, DDX5, DIS3, DMRTA1, DNER, DNMT3A, EGFR, ELAVL2, ELF3, EP300, EPHA2, ERBB3, ERCC2, EZH2, FAT1, FBXO25, FBXW7, FCHO2, FGFR2, FGFR3, FLG, FLT3, FOXA1, GATA3, GATA4, GNPTAB, GPS2, HDAC10, HEMK2, HLA-A, HRAS, HSP90AB1, IDH1, IDH2, IFNA1, IFNA8, IFNE, ING1, INPPL1, IZUMO3, KCTD3, KDM5C, KDM6A, KEAP1, KIT, KLHL9, KMT2A, KMT2B, KMT2C, KMT2D, KRAS, LCE3B, MAP2K1, MAP2K4, MAP3K1, MAPK11, MAPK8IP2, MBD1, MED12, MED23, MET, MGA, MTAP, MTOR, MYB, NCOR1, NEFL, NF1, NFE2L2, NOTCH1, NPFFR2, NRAS, NSD1, NUCB2, PBRM1, PCBP1, PHF6, PHLPP1, PIK3CA, PIK3R1, PPM1D, PPP2R1A, PPP6C, PTEN, PTPN11, RAC1, RAD21, RASA1, RB1, RBL2, RBM10, RCOR1, RHOA, RUNX1, SACS, SBF1, SETD2, SETDB1, SF3B1, SLC26A8, SMAD2, SMAD4, SMARCA4, SMARCB1, SMC1A, SOS1, SOX17, SOX9, SPOP, STAG2, STAT2, STK11, TBL1XR1, TBX3, TCF7L2, TCP11L2, TET2, TGFBR2, TOP1, TP53, TP53BP1, TRIM58, TSC1, TSGA10, U2AF1, VHL, WT1, ZBED4, ZFHX3, ZFYVE16, ZNF236, ZNF492, ZNF596, ZNF750

Column: 41698_2024_673_MOESM2_ESM.xlsx-Sheet1-Unnamed_1; 41698_2024_673_MOESM3_ESM.xlsx-Sheet1-Unnamed_1
Genes (183): ABCC12, ACVR1B, AJUBA, AKT1, ALK, AMER1, AMOT, ANK3, APC, ARHGAP35, ARID1A, ARID2, ARID5B, ASXL1, ASXL2, ATG14, ATM, AXIN2, B2M, BAP1, BCLAF1, BCOR, BIRC6, BRAF, BRCA1, BRD1, CASP8, CBFB, CCDC120, CCND1, CDC27, CDH1, CDK12, CDKN1A, CDKN1B, CDKN2A, CDKN2B, CEBPA, CFAP251, CHD4, CHD8, CREBBP, CRELD2, CSDE1, CTCF, CTNNB1, CUX1, DDX3X, DDX5, DIS3, DMRTA1, DNER, DNMT3A, EGFR, ELAVL2, ELF3, EP300, EPHA2, ERBB3, ERCC2, EZH2, FAT1, FBXO25, FBXW7, FCHO2, FGFR2, FGFR3, FLG, FLT3, FOXA1, GATA3, GATA4, GNPTAB, GPS2, HDAC10, HEMK2, HLA-A, HRAS, HSP90AB1, IDH1, IDH2, IFNA1, IFNA8, IFNE, ING1, INPPL1, IZUMO3, KCTD3, KDM5C, KDM6A, KEAP1, KIT, KLHL9, KMT2A, KMT2B, KMT2C, KMT2D, KRAS, LCE3B, MAP2K1, MAP2K4, MAP3K1, MAPK11, MAPK8IP2, MBD1, MED12, MED23, MET, MGA, MTAP, MTOR, MYB, NCOR1, NEFL, NF1, NFE2L2, NOTCH1, NPFFR2, NRAS, NSD1, NUCB2, PBRM1, PCBP1, PHF6, PHLPP1, PIK3CA, PIK3R1, PPM1D, PPP2R1A, PPP6C, PTEN, PTPN11, RAC1, RAD21, RASA1, RB1, RBL2, RBM10, RCOR1, RHOA, RUNX1, SACS, SBF1, SCO2, SETD2, SETDB1, SF3B1, SLC26A8, SMAD2, SMAD4, SMARCA4, SMARCB1, SMC1A, SOS1, SOX17, SOX9, SPOP, STAG2, STAT2, STK11, TBL1XR1, TBX3, TCF7L2, TCP11L2, TET2, TGFBR2, THEMIS, TOP1, TP53, TP53BP1, TRIM58, TSC1, TSGA10, U2AF1, VHL, WT1, ZBED4, ZFHX3, ZFYVE16, ZNF236, ZNF492, ZNF596, ZNF750

Column: 41698_2024_673_MOESM5_ESM.xlsx-Sheet1-Supplementary_Table_4_Genetic_analysis_of_the_4_cell_lines_used_in_CODA-PGx_platform; 41698_2024_673_MOESM5_ESM.xlsx-Sheet1-Unnamed_3; 41698_2024_673_MOESM5_ESM.xlsx-Sheet1-Unnamed_9; 41698_2024_673_MOESM5_ESM.xlsx-Sheet1-Unnamed_15; 41698_2024_673_MOESM5_ESM.xlsx-Sheet1-Unnamed_21; and 3 more
Genes (161): ABCC12, ACVR1B, AKT1, ALK, AMER1, AMOT, ANK3, APC, ARHGAP35, ARID1A, ARID2, ARID5B, ASXL1, ATG14, ATM, AXIN2, BAP1, BCLAF1, BCOR, BIRC6, BRAF, BRCA1, BRD1, CASP8, CBFB, CCDC120, CCND1, CDC27, CDH1, CDK12, CDKN1A, CDKN1B, CEBPA, CFAP251, CHD4, CHD8, CREBBP, CRELD2, CSDE1, CTCF, CTNNB1, CUX1, DDX3X, DDX5, DIS3, DMRTA1, DNER, DNMT3A, EGFR, ELAVL2, ELF3, EP300, EPHA2, ERBB3, ERCC2, EZH2, FAT1, FBXO25, FBXW7, FCHO2, FGFR2, FGFR3, FLT3, FOXA1, GATA3, GATA4, GNPTAB, GPS2, HDAC10, HEMK2, HSP90AB1, IDH1, IDH2, ING1, INPPL1, IZUMO3, KCTD3, KDM5C, KDM6A, KEAP1, KIT, KLHL9, KMT2A, KMT2C, KMT2D, KRAS, LCE3B, MAP2K1, MAP2K4, MAP3K1, MAPK11, MBD1, MED12, MED23, MET, MGA, MTOR, MYB, NCOR1, NF1, NFE2L2, NOTCH1, NPFFR2, NRAS, NSD1, NUCB2, PBRM1, PHF6, PHLPP1, PIK3CA, PIK3R1, PPM1D, PPP2R1A, PPP6C, PTEN, PTPN11, RAC1, RAD21, RASA1, RB1, RBL2, RBM10, RCOR1, RHOA, RUNX1, SACS, SBF1, SCO2, SETD2, SETDB1, SF3B1, SLC26A8, SMAD2, SMAD4, SMARCA4, SMC1A, SOS1, SOX17, SPOP, STAG2, STAT2, STK11, TBL1XR1, TBX3, TCF7L2, TCP11L2, TET2, TGFBR2, TOP1, TP53, TP53BP1, TRIM58, TSC1, TSGA10, VHL, WT1, ZBED4, ZFHX3, ZFYVE16, ZNF236, ZNF492

Column: 41698_2024_673_MOESM8_ESM.xlsx-Sheet1-Unnamed_1
Genes (28): APC, BAP1, BCLAF1, BRCA1, CBFB, CCND1, CDK12, CHD4, CREBBP, CTCF, ERBB3, FBXW7, GATA3, KEAP1, KMT2A, KRAS, PIK3CA, PPM1D, PPP6C, PTEN, RHOA, RUNX1, SMARCB1, SMC1A, STAG2, TBL1XR1, TP53BP1, TSC1
